Source: Rummagene, which extracts columns of genes from supplementary tables. Genes are given as human symbols even where the study used another organism, and not in the table's order.

Genes (19): ACE APLF CD274 CD59 CNN2 CSF1 CYBB DHX36 EXOSC6 FBXW11 FYB1 HMGB3 NFKBIL1 PSMA8 RAP1A SUPT6H TNFSF13 TRIL ZP3
Column: Data_Sheet_1.xlsx-S6-Unnamed_146
Caption: = 125 and GSE57495 (n = 63), were utilized as the external validation cohorts (**Supplementary Table S1**)  Click here for additional data file

Genes (18): ARL8A CNOT7 CYLD EXO1 FYN HPX ICOSLG IL21 MSH6 MUC15 NLRP6 NONO PIK3AP1 RNF168 THOC1 TNFRSF14 UNC13D VAMP7
Column: Data_Sheet_1.xlsx-S6-Unnamed_147
Caption: = 125 and GSE57495 (n = 63), were utilized as the external validation cohorts (**Supplementary Table S1**)  Click here for additional data file

Genes (19): CD81 CLU COPB1 CSF3 CSK DMBT1 GAPT GCSAM GPR171 HRAS NRAS PUM2 RAET1L RARA RGCC RIPK2 TENT2 TFRC VPREB3
Column: Data_Sheet_1.xlsx-S6-Unnamed_148
Caption: = 125 and GSE57495 (n = 63), were utilized as the external validation cohorts (**Supplementary Table S1**)  Click here for additional data file

Genes (19): BIRC2 CD274 CD300LF CSK CXCL1 CYP27B1 DACT2 DOCK1 FADD IL31RA JAML LILRA4 PAK1 RBP4 TAB3 TBX21 TGFB1 TUBB UBQLN1
Column: Data_Sheet_1.xlsx-S6-Unnamed_149
Caption: = 125 and GSE57495 (n = 63), were utilized as the external validation cohorts (**Supplementary Table S1**)  Click here for additional data file

Genes (19): BIRC3 CD55 CXCL2 DUSP3 FPR1 HFE IL18R1 IL34 LRRK2 MSH6 PAK2 PIK3R6 PRKD2 RAET1E RPS19 STOM TBX21 TLR4 TMEM64
Column: Data_Sheet_1.xlsx-S6-Unnamed_150
Caption: = 125 and GSE57495 (n = 63), were utilized as the external validation cohorts (**Supplementary Table S1**)  Click here for additional data file

Genes (19): ADORA2B ANXA1 CCL19 CD300LF CD300LG CLPTM1 CXCL3 DAPK1 DHX36 ERCC1 FPR2 HK1 HSPA1A IL33 NCR3 PAK3 PLPP4 TBX21 TP53BP1
Column: Data_Sheet_1.xlsx-S6-Unnamed_151
Caption: = 125 and GSE57495 (n = 63), were utilized as the external validation cohorts (**Supplementary Table S1**)  Click here for additional data file

Genes (19): ALAD ASXL1 BLNK CD1A CLEC4A CPB2 DAPK3 EIF2B1 GZMM H4C16 HFE HLA-DQB1 HSPA1B PIK3R6 RIGI TKFC TSC1 WIPF2 XCL1
Column: Data_Sheet_1.xlsx-S6-Unnamed_152
Caption: = 125 and GSE57495 (n = 63), were utilized as the external validation cohorts (**Supplementary Table S1**)  Click here for additional data file

Genes (19): ANKRD17 ANXA1 CD1B CFH CPN1 ELANE F2RL1 FPR3 GBP6 HLA-DOA HLA-E IRAK4 NOD2 SPPL3 TICAM1 TNFSF4 WIPF2 XIAP ZNF675
Column: Data_Sheet_1.xlsx-S6-Unnamed_153
Caption: = 125 and GSE57495 (n = 63), were utilized as the external validation cohorts (**Supplementary Table S1**)  Click here for additional data file

Genes (19): AGER APPL1 CD1C CFHR1 CPN2 ELF1 FABP5 GCSAML HFE HLA-DOB HLA-F HSP90AB1 IFNLR1 LY96 NFKBIZ PSMB11 TICAM1 TLR7 UNG
Column: Data_Sheet_1.xlsx-S6-Unnamed_154
Caption: = 125 and GSE57495 (n = 63), were utilized as the external validation cohorts (**Supplementary Table S1**)  Click here for additional data file

Genes (19): ABL1 AP1G1 CCR1 CD1D CFHR2 CR1 DNASE2 ELF2 GCSAML HLA-A HLA-E HLA-G HSPD1 LSM14A NSD2 PTK2B RC3H1 STAT5B TLR8
Column: Data_Sheet_1.xlsx-S6-Unnamed_155
Caption: = 125 and GSE57495 (n = 63), were utilized as the external validation cohorts (**Supplementary Table S1**)  Click here for additional data file

Genes (19): APOB APOBEC3H CD1E CR2 DCST1 DOCK2 FCAR FYB1 FYB2 HLA-B HLA-F LEO1 MNX1 MR1 PDPK1 PTPN22 RC3H1 STAT6 XBP1
Column: Data_Sheet_1.xlsx-S6-Unnamed_156
Caption: = 125 and GSE57495 (n = 63), were utilized as the external validation cohorts (**Supplementary Table S1**)  Click here for additional data file

Genes (18): A2M ATAD5 CCR6 CLEC4D DDX1 FCER1G FYN HGSNAT HLA-C HLA-DQB1 HLA-G HMOX1 IL23R JAG1 PIK3C3 RSAD2 STAP1 STX4
Column: Data_Sheet_1.xlsx-S6-Unnamed_157
Caption: = 125 and GSE57495 (n = 63), were utilized as the external validation cohorts (**Supplementary Table S1**)  Click here for additional data file

Genes (18): ALDH3B1 CCR7 CRHR1 CTLA4 DDX3X DTX1 GATA3 HLA-DQB1 HLA-E HLX HPX IL33R MUC20 PLCG2 RAB7B STXBP1 XRCC6 ZC3H12A
Column: Data_Sheet_1.xlsx-S6-Unnamed_158
Caption: = 125 and GSE57495 (n = 63), were utilized as the external validation cohorts (**Supplementary Table S1**)  Click here for additional data file

Genes (18): CD4 CLEC4E CMTM3 CRK DHX9 EP300 FCGR2A GCSAM GPR183 HLA-E HMGB1 HMGN2 HSPD1 ICAM2 NDFIP1 PYHIN1 STXBP2 TLR9
Column: Data_Sheet_1.xlsx-S6-Unnamed_159
Caption: = 125 and GSE57495 (n = 63), were utilized as the external validation cohorts (**Supplementary Table S1**)  Click here for additional data file

Genes (19): AGO3 APCS APOA1 CD28 CMKLR1 DEFA1 DOCK11 EOMES EREG FCGR2B GBP1 GRN HLA-F HMOX1 ICAM3 OTUD4 SHLD1 TAB3 VAMP7
Column: Data_Sheet_1.xlsx-S6-Unnamed_160
Caption: = 125 and GSE57495 (n = 63), were utilized as the external validation cohorts (**Supplementary Table S1**)  Click here for additional data file

Genes (19): ABR AGO4 AIRE APOA2 CD300LB CD80 CRP DEFA3 ESR1 FCGR3B GFI1 HLA-G HOXA5 LOXL3 NFAM1 PRKD2 RNF125 STING1 SYK
Column: Data_Sheet_1.xlsx-S6-Unnamed_161
Caption: = 125 and GSE57495 (n = 63), were utilized as the external validation cohorts (**Supplementary Table S1**)  Click here for additional data file

Genes (19): APOBEC3D APPL2 CTSB CYFIP2 DEFA4 EEF2 F2 FCN1 HFE HOXA7 HPX IFI16 IFNA2 IL27RA MAP3K7 NCR3 NFKBID PYCARD SPACA3
Column: Data_Sheet_1.xlsx-S6-Unnamed_162
Caption: = 125 and GSE57495 (n = 63), were utilized as the external validation cohorts (**Supplementary Table S1**)  Click here for additional data file

Genes (18): ADGRG3 BTK CD40 CTSG DEFA5 EFNA2 F2RL1 HAVCR2 HLX HOXA9 HRG IFNAR2 IFNB1 LAT MSH6 PSPC1 SIN3A SIRPA
Column: Data_Sheet_1.xlsx-S6-Unnamed_163
Caption: = 125 and GSE57495 (n = 63), were utilized as the external validation cohorts (**Supplementary Table S1**)  Click here for additional data file

Genes (19): CD48 CTSH CTSK DEFA6 EFNA4 FCER1G FER FOXP1 HMGB1 HOXB8 HTN1 IFNB1 LGR4 MAPK14 NOP53 OSCAR TFRC TKFC TNFSF13
Column: Data_Sheet_1.xlsx-S6-Unnamed_164
Caption: = 125 and GSE57495 (n = 63), were utilized as the external validation cohorts (**Supplementary Table S1**)  Click here for additional data file

Genes (19): ANKRD17 APCS C5AR2 CSNK2B CTSK CTSL DDX60 DEFB1 EGR1 FCER2 FES HTN3 IRGM RAET1G RIPK2 SOCS5 TBX21 TGFB1 TMIGD2
Column: Data_Sheet_1.xlsx-S6-Unnamed_165
Caption: = 125 and GSE57495 (n = 63), were utilized as the external validation cohorts (**Supplementary Table S1**)  Click here for additional data file

Genes (20): ALDOA ANXA1 APPL1 BTLA CFD CNR1 CTSL EGR3 FCGR1A HPRT1 IFNE IFNG IL18R1 KLK3 PIK3R6 PRKACA PRMT1 THOC1 TLR4 TNFRSF21
Column: Data_Sheet_1.xlsx-S6-Unnamed_166
Caption: = 125 and GSE57495 (n = 63), were utilized as the external validation cohorts (**Supplementary Table S1**)  Click here for additional data file

Genes (19): AIRE BTLA CFH CFI CNR2 COCH CTSS EPHA2 FCGR2A FGR HES1 IFNGR1 IL1B LSM14A NPLOC4 PGLYRP1 SLFN13 SMPDL3B TNF
Column: Data_Sheet_1.xlsx-S6-Unnamed_167
Caption: = 125 and GSE57495 (n = 63), were utilized as the external validation cohorts (**Supplementary Table S1**)  Click here for additional data file

Genes (19): APLF CST3 CTSS DAB2IP ENPP4 FCGR2B GPLD1 H3C14 HFE HPX HSPA9 IFNA1 IFNGR2 IL1R1 PRKACB PTPN22 SLC30A8 TNFSF18 TP53BP1
Column: Data_Sheet_1.xlsx-S6-Unnamed_168
Caption: = 125 and GSE57495 (n = 63), were utilized as the external validation cohorts (**Supplementary Table S1**)  Click here for additional data file

Genes (18): APOA1 APOE C3 CFHR1 CLEC4C CXADR CYBA EML1 FCGR3A HMGB4 HRAS IFNA2 IL2 PRKACG RNF8 SBNO2 STAP1 WIPF2
Column: Data_Sheet_1.xlsx-S6-Unnamed_169
Caption: = 125 and GSE57495 (n = 63), were utilized as the external validation cohorts (**Supplementary Table S1**)  Click here for additional data file

Genes (19): APOA2 BTNL9 CD1C CD93 CFHR2 COL1A1 CSTB DAB2IP DHX36 FCN1 FLCN GATA3 HSPD1 IFNA4 IL4 INAVA MUC19 RAET1G TRAF2
Column: Data_Sheet_1.xlsx-S6-Unnamed_170
Caption: = 125 and GSE57495 (n = 63), were utilized as the external validation cohorts (**Supplementary Table S1**)  Click here for additional data file

Genes (19): ADGRE2 CLEC4E COL1A2 CYBA CYLD EP300 EXO1 FCN2 GPR32 ICAM1 IFNA5 IL4R NLRP6 PRKCD RAB18 RAB7B TICAM1 TICAM2 TRAF6
Column: Data_Sheet_1.xlsx-S6-Unnamed_171
Caption: = 125 and GSE57495 (n = 63), were utilized as the external validation cohorts (**Supplementary Table S1**)  Click here for additional data file

Genes (18): BTNL9 C6 CD19 CLEC4G EPAS1 FCRLB FGA FOXF1 GBP1 HK1 IFNA6 IKBKB IL5 NLRP10 POLR3H PRKCE RAET1L RC3H1
Column: Data_Sheet_1.xlsx-S6-Unnamed_172
Caption: = 125 and GSE57495 (n = 63), were utilized as the external validation cohorts (**Supplementary Table S1**)  Click here for additional data file

Genes (19): CD28 CLEC4G COL2A1 CYLD DMBT1 EPB42 FGB GFI1 GPR33 HLA-A ID2 IFNA7 IL12A IL23R IL6 MOSPD2 PAXIP1 PRKDC TNFSF4
Column: Data_Sheet_1.xlsx-S6-Unnamed_173
Caption: = 125 and GSE57495 (n = 63), were utilized as the external validation cohorts (**Supplementary Table S1**)  Click here for additional data file

Genes (17): AGER ALDOC CCR2 CD80 CFI COL3A1 CYFIP2 DMTN ERBIN FGG HLA-B IFI16 IFNA8 IL12B IL7R RAET1L SHLD1
Column: Data_Sheet_1.xlsx-S6-Unnamed_174
Caption: = 125 and GSE57495 (n = 63), were utilized as the external validation cohorts (**Supplementary Table S1**)  Click here for additional data file

Genes (16): CD55 CD86 DRD2 ERP44 FGR HIPK1 HLA-C IFNA10 IFNA2 IL10 INS LAT MAP2K6 NFAM1 OCSTAMP TNFRSF4
Column: Data_Sheet_1.xlsx-S6-Unnamed_175
Caption: = 125 and GSE57495 (n = 63), were utilized as the external validation cohorts (**Supplementary Table S1**)  Click here for additional data file

Genes (16): ANKRD54 CTSB DENND1B EDN1 EPHB3 FOXP1 HLA-DMB IFNA13 IFNB1 IL12B IRAK1 ITM2A LGMN SWAP70 UNG ZBTB1
Column: Data_Sheet_1.xlsx-S6-Unnamed_176
Caption: = 125 and GSE57495 (n = 63), were utilized as the external validation cohorts (**Supplementary Table S1**)  Click here for additional data file

Genes (16): AP1G1 APOD C5AR2 CTSD EGR1 EPO HLA-E IFNA14 IL13 IL27RA IRAK2 KLRK1 MUC13 NFASC REG3G VAV1
Column: Data_Sheet_1.xlsx-S6-Unnamed_177
Caption: = 125 and GSE57495 (n = 63), were utilized as the external validation cohorts (**Supplementary Table S1**)  Click here for additional data file

Genes (16): CD40 CTSG CYFIP1 DDX1 ERBB2 HLA-F IFNA16 IL13RA2 IRF1 NLRC3 NSD2 PAXIP1 PSMA1 TICAM2 TMEM178A TNFRSF21
Column: Data_Sheet_1.xlsx-S6-Unnamed_178
Caption: = 125 and GSE57495 (n = 63), were utilized as the external validation cohorts (**Supplementary Table S1**)  Click here for additional data file

Genes (16): AIF1 CD40LG COL17A1 CTSH DHX9 ERCC1 FAF2 HLA-G IFNA17 IHH IL18 IRF3 PSMA2 SARM1 SMPDL3B WNT5A
Column: Data_Sheet_1.xlsx-S6-Unnamed_179
Caption: = 125 and GSE57495 (n = 63), were utilized as the external validation cohorts (**Supplementary Table S1**)  Click here for additional data file

Genes (18): A2M ATP11B CD200R1 CFD DTX3L ERCC2 FFAR2 GPLD1 HFE IFNA21 IL2 IRF4 JAK3 LOC102724971 PSMA3 SOCS5 TAB2 XBP1
Column: Data_Sheet_1.xlsx-S6-Unnamed_180
Caption: = 125 and GSE57495 (n = 63), were utilized as the external validation cohorts (**Supplementary Table S1**)  Click here for additional data file

Genes (15): COCH CTSS ELF4 ESRRA GRAMD4 HLX IFNB1 IL2RA IRF7 KARS1 MAP3K8 NBEAL2 PSMA4 THOC1 ZP3
Column: Data_Sheet_1.xlsx-S6-Unnamed_181
Caption: = 125 and GSE57495 (n = 63), were utilized as the external validation cohorts (**Supplementary Table S1**)  Click here for additional data file

Genes (17): APOBEC3A CLEC4C CTSZ ETS1 FZD5 GPS2 HMGB1 IFNG IL4 ITGAM KIR2DL4 MUC19 OTOP1 PLCL2 PSMA5 RFTN1 TMEM64
Column: Data_Sheet_1.xlsx-S6-Unnamed_182
Caption: = 125 and GSE57495 (n = 63), were utilized as the external validation cohorts (**Supplementary Table S1**)  Click here for additional data file

Genes (16): APOBEC3F ATP11A CLEC4C CYBA CYFIP1 DHX36 DHX58 ETV2 HMOX1 IFNW1 IL4R ITGB2 KIT NCOR2 PSMA6 SLC9B2
Column: Data_Sheet_1.xlsx-S6-Unnamed_183
Caption: = 125 and GSE57495 (n = 63), were utilized as the external validation cohorts (**Supplementary Table S1**)  Click here for additional data file

Genes (14): ALAS2 ARG1 CYBB DHX36 DNAJC13 HPX IL31RA IL7R JAK1 MUC20 NLRP6 PSMA7 PSME4 ULBP3
Column: Data_Sheet_1.xlsx-S6-Unnamed_184
Caption: = 125 and GSE57495 (n = 63), were utilized as the external validation cohorts (**Supplementary Table S1**)  Click here for additional data file

Genes (14): ATAD5 BIRC2 CXCR2 DMBT1 ETV6 JAK2 LIG4 NLRP6 PLCL2 PPARGC1B PSMB1 RAET1L UBR4 UNC13D
Column: Data_Sheet_1.xlsx-S6-Unnamed_185
Caption: = 125 and GSE57495 (n = 63), were utilized as the external validation cohorts (**Supplementary Table S1**)  Click here for additional data file

Genes (13): ABCA13 ADORA1 AGER BIRC3 DMBT1 FBXW11 IL10 MECOM NCSTN NR4A3 PSMB2 RAB12 USP17L2
Column: Data_Sheet_1.xlsx-S6-Unnamed_186
Caption: = 125 and GSE57495 (n = 63), were utilized as the external validation cohorts (**Supplementary Table S1**)  Click here for additional data file

Genes (15): ADORA2A AGER COTL1 DNASE2 EVI2B HSPD1 ICOSLG IL12B KIR2DL4 MOSPD2 PDE12 PSMB3 RAET1G SMAD7 ULBP2
Column: Data_Sheet_1.xlsx-S6-Unnamed_187
Caption: = 125 and GSE57495 (n = 63), were utilized as the external validation cohorts (**Supplementary Table S1**)  Click here for additional data file

Genes (13): APOA1 ARG1 COMMD3 DNAJB9 DOCK1 F2RL1 IL13RA2 NKX2-3 PSMB4 PUM2 RAET1E TUBB ULBP1
Column: Data_Sheet_1.xlsx-S6-Unnamed_188
Caption: = 125 and GSE57495 (n = 63), were utilized as the external validation cohorts (**Supplementary Table S1**)  Click here for additional data file

Genes (14): ADORA2B APOA2 CLEC12A DPP4 DRD2 EP300 FANCA FOLR3 IDO1 KRAS MIF PSMB5 SIRT1 STX7
Column: Data_Sheet_1.xlsx-S6-Unnamed_189
Caption: = 125 and GSE57495 (n = 63), were utilized as the external validation cohorts (**Supplementary Table S1**)  Click here for additional data file

Genes (13): CD55 CLCF1 CLEC12B CLEC4G CPB2 DUSP3 EPRS1 FANCD2 INHA JAG1 MLH1 NFKBID PSMB6
Column: Data_Sheet_1.xlsx-S6-Unnamed_190
Caption: = 125 and GSE57495 (n = 63), were utilized as the external validation cohorts (**Supplementary Table S1**)  Click here for additional data file

Genes (15): AP2A2 CLCF1 CPN1 DUSP3 ECM1 EREG IGL INHBA LAG3 LILRA4 MSH2 PSMB7 PTK2B SEMA7A STING1
Column: Data_Sheet_1.xlsx-S6-Unnamed_191
Caption: = 125 and GSE57495 (n = 63), were utilized as the external validation cohorts (**Supplementary Table S1**)  Click here for additional data file

Genes (15): CFI CPN2 ESR1 FASN FPR1 GPR183 IGLL1 INS LAMP1 LOC102724971 NBN PLPP4 PSMB8 ZCCHC3 ZFPM1
Column: Data_Sheet_1.xlsx-S6-Unnamed_192
Caption: = 125 and GSE57495 (n = 63), were utilized as the external validation cohorts (**Supplementary Table S1**)  Click here for additional data file

Genes (15): CR1 DBH EDN1 F2RL1 FOXP3 FPR2 IFIT1 IL1B INPP5D JCHAIN LBP PIANP PSMB9 RTKN2 VAMP8
Column: Data_Sheet_1.xlsx-S6-Unnamed_193
Caption: = 125 and GSE57495 (n = 63), were utilized as the external validation cohorts (**Supplementary Table S1**)  Click here for additional data file

Genes (15): CR2 DENND1B EDN2 EIF2B1 EXOSC3 F12 FBN1 HEBP2 IFNA2 IL1R1 IRF1 MUC21 PSMB10 RIGI SNX4
Column: Data_Sheet_1.xlsx-S6-Unnamed_194
Caption: = 125 and GSE57495 (n = 63), were utilized as the external validation cohorts (**Supplementary Table S1**)  Click here for additional data file

Genes (15): ACE CLEC5A CREB1 EDN3 FCER1G FPR3 IFNB1 IL2 IRF4 LEP MZB1 NLRC3 PSMC1 RBPJ TNFSF13
Column: Data_Sheet_1.xlsx-S6-Unnamed_195
Caption: = 125 and GSE57495 (n = 63), were utilized as the external validation cohorts (**Supplementary Table S1**)  Click here for additional data file

Genes (15): ALOX5 CREBBP EFNB1 ELANE FCGR1A FCGR2B GPRC5B IFNG IFNLR1 IL4 ITPKB LGALS9 LY96 PSMC2 TNFRSF14
Column: Data_Sheet_1.xlsx-S6-Unnamed_196
Caption: = 125 and GSE57495 (n = 63), were utilized as the external validation cohorts (**Supplementary Table S1**)  Click here for additional data file

Genes (13): ADGRF5 AP1G1 CADM1 CD244 CRHR1 EFNB2 ELF1 FRK IL4R JAK3 LTF PSMC3 RIPK2
Column: Data_Sheet_1.xlsx-S6-Unnamed_197
Caption: = 125 and GSE57495 (n = 63), were utilized as the external validation cohorts (**Supplementary Table S1**)  Click here for additional data file

Genes (14): ABL1 ADGRG3 APOBEC3H CRK EFNB3 ELF2 FADD FCGR2B IL27 IL6 LYN PGC PSMC4 TBC1D10C
Column: Data_Sheet_1.xlsx-S6-Unnamed_198
Caption: = 125 and GSE57495 (n = 63), were utilized as the external validation cohorts (**Supplementary Table S1**)  Click here for additional data file

Genes (14): CRKL DDOST EGR3 FCN1 FES FYB1 FYB2 IL18RAP IL6R KLK3 MIA3 MTOR PSMC5 SH2D1A
Column: Data_Sheet_1.xlsx-S6-Unnamed_199
Caption: = 125 and GSE57495 (n = 63), were utilized as the external validation cohorts (**Supplementary Table S1**)  Click here for additional data file

Genes (14): A2M CRP DDX1 FCN2 FGF10 FTH1 FYN GRB2 IGL IL18R1 IL7R KIR2DL4 PLPP4 PSMC6
Column: Data_Sheet_1.xlsx-S6-Unnamed_200
Caption: = 125 and GSE57495 (n = 63), were utilized as the external validation cohorts (**Supplementary Table S1**)  Click here for additional data file

Genes (13): ABL1 ANO6 APLF ARG1 CD84 DDX3X FGA FGFR2 IGLL1 IL10 MUC17 PSMD1 XRCC6
Column: Data_Sheet_1.xlsx-S6-Unnamed_201
Caption: = 125 and GSE57495 (n = 63), were utilized as the external validation cohorts (**Supplementary Table S1**)  Click here for additional data file

Genes (16): ARG2 BCL10 EIF2B1 FGB FTL GCSAM HMSD IKZF3 IL12A IL6 MUC20 PMS2 PSMD2 RAET1G RNF168 ZBTB46
Column: Data_Sheet_1.xlsx-S6-Unnamed_202
Caption: = 125 and GSE57495 (n = 63), were utilized as the external validation cohorts (**Supplementary Table S1**)  Click here for additional data file

Genes (14): AIF1 CLEC12B DHX9 FGG FUCA1 IL12B IL7 PSMD3 SIRPA TAB3 TLR9 TRIM15 UNC13D ZBTB1
Column: Data_Sheet_1.xlsx-S6-Unnamed_203
Caption: = 125 and GSE57495 (n = 63), were utilized as the external validation cohorts (**Supplementary Table S1**)  Click here for additional data file

Genes (14): CXCL8 DEFA1 ELANE EP300 FGR FUCA2 HES5 IL12RB1 IL33 KLK5 MAPK14 POLB PSMD4 SBNO2
Column: Data_Sheet_1.xlsx-S6-Unnamed_204
Caption: = 125 and GSE57495 (n = 63), were utilized as the external validation cohorts (**Supplementary Table S1**)  Click here for additional data file

Genes (16): ARRB2 CD1A CXCL10 DEFA3 ELF1 EREG FOXC1 IL13RA2 LAG3 NLRP1 PRKD2 PSMA8 PSMD5 RAPGEF1 SASH3 XRCC6
Column: Data_Sheet_1.xlsx-S6-Unnamed_205
Caption: = 125 and GSE57495 (n = 63), were utilized as the external validation cohorts (**Supplementary Table S1**)  Click here for additional data file

Genes (16): CD1B CSF1 DEFA4 ELF2 ESR1 GAA IGL IL18 KRT1 LDLR MAP3K1 NCR3 PAXIP1 PGLYRP4 POU2F2 ZBTB1
Column: Data_Sheet_1.xlsx-S6-Unnamed_206
Caption: = 125 and GSE57495 (n = 63), were utilized as the external validation cohorts (**Supplementary Table S1**)  Click here for additional data file

Genes (16): ACIN1 CD1C CFD F2 FYB2 IL1B INPP5D KLRK1 KRT6A LGALS3 MICB MUC15 PSMD7 SHLD2 SIN3A ZNF683
Column: Data_Sheet_1.xlsx-S6-Unnamed_207
Caption: = 125 and GSE57495 (n = 63), were utilized as the external validation cohorts (**Supplementary Table S1**)  Click here for additional data file

Genes (15): A2M CD1D CLEC4C CSF2 F2RL1 FOXL1 IL1R1 IRF4 LGALS9 MMP12 PSMD8 QPCT SIRT2 TKFC TRPM4
Column: Data_Sheet_1.xlsx-S6-Unnamed_208
Caption: = 125 and GSE57495 (n = 63), were utilized as the external validation cohorts (**Supplementary Table S1**)  Click here for additional data file

Genes (16): ANKRD17 BRI3 CD1E CSF3 DHX36 FCER1A FOXJ1 IL2 IRF7 LCN2 LTF MNDA MUC20 RIF1 RTN4 TRIM32
Column: Data_Sheet_1.xlsx-S6-Unnamed_209
Caption: = 125 and GSE57495 (n = 63), were utilized as the external validation cohorts (**Supplementary Table S1**)  Click here for additional data file

Genes (17): APPL1 CSF3R FOXE1 GCA GPR32 IL2RA INAVA JAK3 LTA LYN MS4A2 MUC1 POLR3H PSMD9 RSAD2 TRIM35 UNC13D
Column: Data_Sheet_1.xlsx-S6-Unnamed_210
Caption: = 125 and GSE57495 (n = 63), were utilized as the external validation cohorts (**Supplementary Table S1**)  Click here for additional data file

Genes (15): ARG1 CSK CYB5R3 DDX21 EP300 FCER1G IL4 LSM14A LTF MUC2 NCOA6 PKN1 PSMD10 SARM1 SVIP
Column: Data_Sheet_1.xlsx-S6-Unnamed_211
Caption: = 125 and GSE57495 (n = 63), were utilized as the external validation cohorts (**Supplementary Table S1**)  Click here for additional data file

Genes (15): CD28 DIAPH1 EPO FCER2 GPR33 IL4R LRFN5 MUC3A PELI1 PRKCZ PTPN22 SH2D1A SWAP70 TAB2 TMT1A
Column: Data_Sheet_1.xlsx-S6-Unnamed_212
Caption: = 125 and GSE57495 (n = 63), were utilized as the external validation cohorts (**Supplementary Table S1**)  Click here for additional data file

Genes (15): ARMC8 CD80 DLG1 EREG FCGR1A FOXO3 GRAMD4 IL34 IL5 LIG4 LYZ MUC4 PRKDC PSMD11 STAP1
Column: Data_Sheet_1.xlsx-S6-Unnamed_213
Caption: = 125 and GSE57495 (n = 63), were utilized as the external validation cohorts (**Supplementary Table S1**)  Click here for additional data file

Genes (15): AGA AKT1 CD300LF CD86 DEFB103A FLNB GALNS GATA2 IL6 LTA MAPK3 MUC5AC PSMD12 SIPA1L3 TREML4
Column: Data_Sheet_1.xlsx-S6-Unnamed_214
Caption: = 125 and GSE57495 (n = 63), were utilized as the external validation cohorts (**Supplementary Table S1**)  Click here for additional data file

Genes (15): AOC1 CD36 CTNNBL1 DMBT1 ESR1 FCGR2A GATA3 IL7R LY9 MBL2 MUC6 PIK3R6 PSMD13 RFTN1 TNRC6B
Column: Data_Sheet_1.xlsx-S6-Unnamed_215
Caption: = 125 and GSE57495 (n = 63), were utilized as the external validation cohorts (**Supplementary Table S1**)  Click here for additional data file

Genes (14): AGER CD300LG CD40 CD46 CLEC4E ETS1 FCGR2B FLI1 GATA2 IL10 KLK7 MUC7 PSME1 PSME4
Column: Data_Sheet_1.xlsx-S6-Unnamed_216
Caption: = 125 and GSE57495 (n = 63), were utilized as the external validation cohorts (**Supplementary Table S1**)  Click here for additional data file

Genes (15): B2M DNASE1 EVI2B FBXW11 FCGR3A GATA3 GBP1 IL12A MEF2C MYD88 PSME2 PSME4 SMAD7 SOCS5 WIPF2
Column: Data_Sheet_1.xlsx-S6-Unnamed_217
Caption: = 125 and GSE57495 (n = 63), were utilized as the external validation cohorts (**Supplementary Table S1**)  Click here for additional data file

Genes (16): AICDA CLEC4E CXCL9 DNASE1L1 F2 FCN1 GFI1 IL12B JMJD6 MBL2 NFKB1 NLRP2B PUM1 PUM2 S100A14 TICAM1
Column: Data_Sheet_1.xlsx-S6-Unnamed_218
Caption: = 125 and GSE57495 (n = 63), were utilized as the external validation cohorts (**Supplementary Table S1**)  Click here for additional data file

Genes (14): CD46 CD74 CYFIP2 DNASE1L3 F2RL1 FCN2 GCSAML IL12RB1 MAVS MUC7 NFKBIA OSTF1 RRS1 SCRIB
Column: Data_Sheet_1.xlsx-S6-Unnamed_219
Caption: = 125 and GSE57495 (n = 63), were utilized as the external validation cohorts (**Supplementary Table S1**)  Click here for additional data file

Genes (15): DYNC1H1 F7 FER GAB2 GDI2 IL13 LAT MAVS MEF2C NFKBIL1 NOTCH1 PRRC2C PTPRC RC3H1 RPL13A
Column: Data_Sheet_1.xlsx-S6-Unnamed_220
Caption: = 125 and GSE57495 (n = 63), were utilized as the external validation cohorts (**Supplementary Table S1**)  Click here for additional data file

Genes (16): AGL B4GALT1 DCST1 FES FFAR2 FOXP1 IL13RA2 LILRA4 MICB NBEAL2 NONO PHPT1 PTK2B RBP4 REG3A WDFY1
Column: Data_Sheet_1.xlsx-S6-Unnamed_221
Caption: = 125 and GSE57495 (n = 63), were utilized as the external validation cohorts (**Supplementary Table S1**)  Click here for additional data file

Genes (15): BCL6 C5AR2 DOCK1 FCER1G FGA FLT3 HCK IL15 IL23R LAT MLH1 NRAS PADI4 PAX5 PTPRS
Column: Data_Sheet_1.xlsx-S6-Unnamed_222
Caption: = 125 and GSE57495 (n = 63), were utilized as the external validation cohorts (**Supplementary Table S1**)  Click here for additional data file

Genes (17): CDC42EP4 CTLA4 DOCK2 FCER2 FGB FOXP1 GPR32 GPS2 IL18 MSH2 NCKAP1L NLRC4 PAK1 PDZD11 PLCL2 TNFRSF21 XCL1
Column: Data_Sheet_1.xlsx-S6-Unnamed_223
Caption: = 125 and GSE57495 (n = 63), were utilized as the external validation cohorts (**Supplementary Table S1**)  Click here for additional data file

Genes (16): C1RL CACTIN CD209 FCGR1A FGG FLT3LG GLA INS JAG1 NBN NCOR2 NOD2 PAK2 PYHIN1 RIGI SMPDL3B
Column: Data_Sheet_1.xlsx-S6-Unnamed_224
Caption: = 125 and GSE57495 (n = 63), were utilized as the external validation cohorts (**Supplementary Table S1**)  Click here for additional data file

Genes (16): BPIFA1 CLEC5A DSC1 FCGR2A FGR GPLD1 GPR33 IRF4 NFKB2 PAK3 PHLPP1 RAF1 SHLD1 SIGLEC9 SLC11A1 STOML2
Column: Data_Sheet_1.xlsx-S6-Unnamed_225
Caption: = 125 and GSE57495 (n = 63), were utilized as the external validation cohorts (**Supplementary Table S1**)  Click here for additional data file

Genes (15): AMPD3 CLEC4A CTNNB1 DSG1 FCGR2B FKBP1A HLA-DPA1 IFNL2 ITGAM LY96 P2RX7 PDCD1 RELA STAT6 TMEM131L
Column: Data_Sheet_1.xlsx-S6-Unnamed_226
Caption: = 125 and GSE57495 (n = 63), were utilized as the external validation cohorts (**Supplementary Table S1**)  Click here for additional data file

Genes (16): DSP FCGR3A FOXP3 GLB1 HLA-DPB1 IFNL3 IRAK4 ITGB2 NFAM1 RELB SCARA3 STX4 TREML4 TRIM29 WDR7 ZBTB1
Column: Data_Sheet_1.xlsx-S6-Unnamed_227
Caption: = 125 and GSE57495 (n = 63), were utilized as the external validation cohorts (**Supplementary Table S1**)  Click here for additional data file

Genes (16): ARRB2 CADM1 CTSB EXOSC3 FCN1 GM2A GPR183 HLA-DQA1 IFNL1 JAK3 KLRK1 RPS6KA3 SIRT1 SUPT6H TLR7 YTHDF2
Column: Data_Sheet_1.xlsx-S6-Unnamed_228
Caption: = 125 and GSE57495 (n = 63), were utilized as the external validation cohorts (**Supplementary Table S1**)  Click here for additional data file

Genes (15): BST2 CTSG EEF1A1 FCN2 FOXF1 GNS HLA-DQA2 IFIT5 KARS1 PF4 RPS27A SMAD7 TLR8 TNFRSF13B ZBTB7B
Column: Data_Sheet_1.xlsx-S6-Unnamed_229
Caption: = 125 and GSE57495 (n = 63), were utilized as the external validation cohorts (**Supplementary Table S1**)  Click here for additional data file

Genes (16): CLCF1 CTSH DEFB105A EEF2 FER GPI HLA-DQB1 LEF1 MAP3K7 MEIS1 MUC19 PAXIP1 PDPK1 PF4V1 S100A1 USP17L2
Column: Data_Sheet_1.xlsx-S6-Unnamed_230
Caption: = 125 and GSE57495 (n = 63), were utilized as the external validation cohorts (**Supplementary Table S1**)  Click here for additional data file

Genes (16): C1RL CFP CTSK DEFB106A ERAP1 FES FOS FOXJ1 HLA-DQB2 IFNL1 KIR2DL4 MEIS2 NLRP2B PLPP4 S100A8 TCF3
Column: Data_Sheet_1.xlsx-S6-Unnamed_231
Caption: = 125 and GSE57495 (n = 63), were utilized as the external validation cohorts (**Supplementary Table S1**)  Click here for additional data file

Genes (15): ANO6 ARG1 BTK CTSL DEFB107A FGA HLA-DRA KITLG MILR1 PGC RBFOX2 S100A9 SARM1 SERPINB9 TLR8
Column: Data_Sheet_1.xlsx-S6-Unnamed_232
Caption: = 125 and GSE57495 (n = 63), were utilized as the external validation cohorts (**Supplementary Table S1**)  Click here for additional data file

Genes (15): AHSG CLEC12B DEFB108B DLL1 DTX3L FGB GPATCH3 HLA-DRB1 IL23A MICB PATZ1 PHB1 PIK3C3 TAB2 TMBIM6
Column: Data_Sheet_1.xlsx-S6-Unnamed_233
Caption: = 125 and GSE57495 (n = 63), were utilized as the external validation cohorts (**Supplementary Table S1**)  Click here for additional data file

Genes (15): BTLA CLEC5A CYRIB DEFB110 ELANE FFAR2 FGF10 GRAMD4 HLA-DRB3 LAMTOR2 MIF PI3 PLCG2 SEC14L1 TFRC
Column: Data_Sheet_1.xlsx-S6-Unnamed_234
Caption: = 125 and GSE57495 (n = 63), were utilized as the external validation cohorts (**Supplementary Table S1**)  Click here for additional data file

Genes (15): CTSS DEFB112 FGG GRN HLA-DRB4 IL20RB LAG3 MMP12 NOD2 PLA2G1B PLSCR1 RFTN1 SERPINB1 SSBP3 TGFB1
Column: Data_Sheet_1.xlsx-S6-Unnamed_235
Caption: = 125 and GSE57495 (n = 63), were utilized as the external validation cohorts (**Supplementary Table S1**)  Click here for additional data file

Genes (16): CX3CR1 CYFIP1 DBNL DEFB113 FGR GPS2 HLA-DRB5 IFIH1 IL27 LAMP1 MCEMP1 MNDA PLA2G2A SASH3 TGFB2 TLR9
Column: Data_Sheet_1.xlsx-S6-Unnamed_236
Caption: = 125 and GSE57495 (n = 63), were utilized as the external validation cohorts (**Supplementary Table S1**)  Click here for additional data file

Genes (16): A2M ABR ATP7A CARD9 CD200 CXADR DEFB114 HLA-G LBP MTOR NCOR2 PARP14 POU2F2 PSME4 TGFB3 VEGFD
Column: Data_Sheet_1.xlsx-S6-Unnamed_237
Caption: = 125 and GSE57495 (n = 63), were utilized as the external validation cohorts (**Supplementary Table S1**)  Click here for additional data file

Genes (15): ANPEP APOBEC3A DAB2IP DEFB115 FSHB H2BC12L HRAS LEP NRARP PLCL2 PPARG SFPQ SHLD2 TLR2 ZBTB1
Column: Data_Sheet_1.xlsx-S6-Unnamed_238
Caption: = 125 and GSE57495 (n = 63), were utilized as the external validation cohorts (**Supplementary Table S1**)  Click here for additional data file

Genes (15): ABL1 APOBEC3F COMMD9 CYBA DEFB116 FBXW11 HSP90AA1 KLRK1 LGALS3 MED1 RC3H2 SFTPD TARM1 TLR3 TREM2
Column: Data_Sheet_1.xlsx-S6-Unnamed_239
Caption: = 125 and GSE57495 (n = 63), were utilized as the external validation cohorts (**Supplementary Table S1**)  Click here for additional data file

Paper: PMC7545319 (part 3 of 10)
